Paper: PMC11991958
Source: Rummagene, which extracts columns of genes from supplementary tables. Genes are given as human symbols even where the study used another organism, and not in the table's order.

Column: 10565_2025_10019_MOESM6_ESM.xlsx-Supplementary_table_18_network-Supplementary_table_18_network_TF; 10565_2025_10019_MOESM17_ESM.xlsx-Supplementary_table_6_svmrfe_ge-Supplementary_table_6_svmrfe_gene; 10565_2025_10019_MOESM19_ESM.xlsx-Supplementary_table_8_hubgene-Supplementary_table_8_hubgene; 10565_2025_10019_MOESM20_ESM.xlsx-Supplementary_table_9_correlati-Unnamed_1; 10565_2025_10019_MOESM20_ESM.xlsx-Supplementary_table_9_correlati-Unnamed_2; and 1 more
Genes (5): CA3 ECT2 MAPT MMP9 PPP1R15B

Column: 10565_2025_10019_MOESM6_ESM.xlsx-Supplementary_table_18_network-Unnamed_1
Genes (31): CEBPB FOS FOXA1 FOXC1 FOXL1 HOXA5 IRF2 JUN JUND KLF5 MAX MEF2A NFIC NFYA NOBOX NRF1 PAX2 PDX1 POU2F2 PPARG PRDM1 PRRX2 RELA SREBF2 SRF STAT1 TFAP2A TP53 TP63 USF2 YY1

Column: 10565_2025_10019_MOESM11_ESM.xlsx-raw_data_03_oxidative_stress_re-gene_symbol; 10565_2025_10019_MOESM11_ESM.xlsx-raw_data_03_oxidative_stress_re-human_gene_symbol
Genes (421): ABCB11 ABCC1 ABCD1 ABL1 ACOX2 ADAM9 ADIPOQ ADNP2 ADPRS AGAP3 AIF1 AIFM1 AIFM2 AKR1C3 AKT1 ALAD ALDH3B1 ALOX5 ALS2 ANGPTL7 ANKRD2 ANKZF1 ANXA1 APEX1 APOA4 APOD APOE APP APTX AQP1 AREG ARG1 ARL6IP5 ARNT ATF2 ATF4 ATOX1 ATP13A2 ATP2A2 ATP7A ATRN AXL BAD BAG5 BAK1 BCL2 BECN1 BMAL1 BMP7 BNIP3 BRF2 BTG1 BTK C19orf12 CA3 CAMKK2 CAPN2 CASP3 CAT CCS CD36 CD38 CDK1 CHCHD2 CHD6 CHRNA4 CHUK CLN8 COA8 COL1A1 CPEB2 CRK CRYAB CRYGD CTNNB1 CYB5B CYGB CYP1B1 CYP2E1 DAPK1 DGKK DHCR24 DHFR DHRS2 DIABLO DUOX1 DUOX2 ECT2 EDN1 EDNRA EGFR EIF2S1 ENDOG EPAS1 EPX ERCC1 ERCC2 ERCC3 ERCC6 ERCC6L2 ERCC8 ERMP1 ERN1 ERO1A ETFDH ETV5 EZH2 FABP1 FANCC FANCD2 FBLN5 FBXO7 FBXW7 FER FKBP1B FOS FOSL1 FOXO1 FOXO3 FUT8 FXN FYN FZD1 G6PD GATA4 GBA1 GCH1 GCLC GCLM GFER GGT7 GJB2 GLRX2 GPR37 GPR37L1 GPX1 GPX2 GPX3 GPX4 GPX5 GPX6 GPX7 GPX8 GSKIP GSR GSS GSTP1 HAO1 HBA1 HBA2 HBB HDAC2 HDAC6 HEBP2 HGF HIF1A HMOX1 HMOX2 HNRNPM HP HSF1 HSPA1A HSPA1B HSPB1 HTRA2 HYAL1 HYAL2 IDH1 IL10 IL18BP IL1A IL6 IMPACT INS IPCEF1 JAK2 JUN KCNA5 KDM6B KEAP1 KLF2 KRT1 LANCL1 LIAS LONP1 LPO LRRK2 MACROH2A1 MAP1LC3A MAP3K5 MAPK1 MAPK13 MAPK3 MAPK7 MAPK8 MAPK9 MAPKAP1 MAPT MBL2 MCL1 MCTP1 MEAK7 MELK MET MGAT3 MGMT MGST1 MICB MMP14 MMP2 MMP3 MMP9 MPO MPV17 MSRA MSRB2 MSRB3 MT-CO1 MT-ND3 MT-ND5 MT-ND6 MT3 MTF1 MYEF2 NAPRT NCF1 NCOA7 NDUFA12 NDUFA6 NDUFB4 NDUFS2 NDUFS8 NEIL1 NET1 NFE2L1 NFE2L2 NME5 NME8 NOL3 NONO NOS3 NOX1 NQO1 NR4A2 NR4A3 NUDT1 NUDT15 NUDT2 OGG1 OSER1 OXR1 OXSR1 P4HB PAGE4 PARK7 PARP1 PAWR PAX2 PCGF2 PCNA PDCD10 PDE8A PDGFD PDGFRA PDGFRB PDK1 PDK2 PDLIM1 PENK PINK1 PJVK PKD2 PLA2R1 PLEKHA1 PLK3 PML PNKP PNPLA8 PNPT1 PON2 PPARGC1A PPARGC1B PPIA PPIF PPP1R15B PPP2CB PRDX1 PRDX2 PRDX3 PRDX4 PRDX5 PRDX6 PRKAA1 PRKAA2 PRKCD PRKD1 PRKN PRKRA PRNP PRODH PRR5L PSEN1 PSIP1 PSMB5 PTGS1 PTGS2 PTK2B PTPRK PTPRN PXDN PXDNL PXN PYCR1 PYCR2 PYROXD1 RACK1 RAD52 RBM11 RBPMS RBX1 RCAN1 RELA REST RGS14 RHOB RIPK1 RIPK3 RNF112 ROMO1 RPS3 RRM2B RWDD1 S100A7 SCARA3 SCGB1A1 SDC1 SELENOK SELENON SELENOP SELENOS SESN1 SESN2 SESN3 SETX SFPQ SGK2 SIGMAR1 SIN3A SIRPA SIRT1 SIRT2 SLC1A1 SLC23A2 SLC25A24 SLC4A11 SLC7A11 SLC8A1 SMPD3 SNCA SOD1 SOD2 SOD3 SP1 SPHK1 SRC SRXN1 STAT1 STAT6 STAU1 STAU2 STC2 STK24 STK25 STK26 STOX1 STX2 STX4 SUMO4 TACR1 TAT TBC1D24 THG1L TLDC2 TLR4 TLR6 TMEM161A TNF TNFAIP3 TOR1A TP53 TP53INP1 TPM1 TPO TRAP1 TREM2 TREX1 TRPA1 TRPM2 TSC1 TXN TXN2 TXNIP TXNRD2 UBE3A UBQLN1 UCN UCP1 UCP2 UCP3 VKORC1L1 VNN1 VRK2 WNT1 WNT16 WRN XRCC1 ZC3H12A ZFAND1 ZNF277 ZNF580 ZNF622

Column: 10565_2025_10019_MOESM11_ESM.xlsx-raw_data_03_oxidative_stress_re-ensembl_gene; 10565_2025_10019_MOESM11_ESM.xlsx-raw_data_03_oxidative_stress_re-human_ensembl_gene
Genes (416): ABCB11 ABCC1 ABCD1 ABL1 ACOX2 ADAM9 ADIPOQ ADNP2 ADPRS AGAP3 AIF1 AIFM1 AIFM2 AKR1C3 AKT1 ALAD ALDH3B1 ALOX5 ALS2 ANGPTL7 ANKRD2 ANKZF1 ANXA1 APEX1 APOA4 APOD APOE APP APTX AQP1 AREG ARG1 ARL6IP5 ARNT ATF2 ATF4 ATOX1 ATP13A2 ATP2A2 ATP7A ATRN AXL BAD BAG5 BAK1 BCL2 BECN1 BMAL1 BMP7 BNIP3 BRF2 BTG1 BTK C19orf12 CA3 CAMKK2 CAPN2 CASP3 CAT CCS CD36 CD38 CDK1 CHCHD2 CHD6 CHRNA4 CHUK CLN8 COA8 COL1A1 CPEB2 CRK CRYAB CRYGD CTNNB1 CYB5B CYGB CYP1B1 CYP2E1 DAPK1 DGKK DHCR24 DHFR DHRS2 DIABLO DUOX1 DUOX2 ECT2 EDN1 EDNRA EGFR EIF2S1 ENDOG EPAS1 EPX ERCC1 ERCC2 ERCC3 ERCC6 ERCC6L2 ERCC8 ERMP1 ERN1 ERO1A ETFDH ETV5 EZH2 FABP1 FANCC FANCD2 FBLN5 FBXO7 FBXW7 FER FKBP1B FOS FOSL1 FOXO1 FOXO3 FUT8 FXN FYN FZD1 G6PD GATA4 GBA1 GCH1 GCLC GCLM GFER GGT7 GJB2 GLRX2 GPR37 GPR37L1 GPX1 GPX2 GPX3 GPX4 GPX5 GPX6 GPX7 GPX8 GSKIP GSR GSS GSTP1 HAO1 HBA1 HBA2 HBB HDAC2 HDAC6 HEBP2 HGF HIF1A HMOX1 HMOX2 HNRNPM HP HSF1 HSPA1A HSPA1B HSPB1 HTRA2 HYAL1 HYAL2 IDH1 IL10 IL18BP IL1A IL6 IMPACT INS IPCEF1 JAK2 JUN KCNA5 KDM6B KEAP1 KLF2 KRT1 LANCL1 LIAS LONP1 LPO LRRK2 MACROH2A1 MAP1LC3A MAP3K5 MAPK1 MAPK13 MAPK3 MAPK7 MAPK8 MAPK9 MAPKAP1 MAPT MBL2 MCL1 MCTP1 MEAK7 MELK MET MGAT3 MGMT MGST1 MICB MMP14 MMP2 MMP3 MMP9 MPO MPV17 MSRA MSRB2 MSRB3 MT3 MTF1 MYEF2 NAPRT NCF1 NCOA7 NDUFA12 NDUFA6 NDUFB4 NDUFS2 NDUFS8 NEIL1 NET1 NFE2L1 NFE2L2 NME5 NME8 NOL3 NONO NOS3 NOX1 NQO1 NR4A2 NR4A3 NUDT1 NUDT15 NUDT2 OGG1 OSER1 OXR1 OXSR1 P4HB PAGE4 PARK7 PARP1 PAWR PAX2 PCGF2 PCNA PDCD10 PDE8A PDGFD PDGFRA PDGFRB PDK1 PDK2 PDLIM1 PENK PINK1 PJVK PKD2 PLA2R1 PLEKHA1 PLK3 PML PNKP PNPLA8 PNPT1 PON2 PPARGC1A PPARGC1B PPIA PPIF PPP1R15B PPP2CB PRDX1 PRDX2 PRDX3 PRDX4 PRDX5 PRDX6 PRKAA1 PRKAA2 PRKCD PRKD1 PRKN PRKRA PRNP PRODH PRR5L PSEN1 PSIP1 PSMB5 PTGS1 PTGS2 PTK2B PTPRK PTPRN PXDN PXDNL PXN PYCR1 PYCR2 PYROXD1 RACK1 RAD52 RBM11 RBPMS RBX1 RCAN1 RELA REST RGS14 RHOB RIPK1 RIPK3 RNF112 ROMO1 RPS3 RRM2B RWDD1 S100A7 SCARA3 SCGB1A1 SDC1 SELENOK SELENON SELENOP SELENOS SESN1 SESN2 SESN3 SETX SFPQ SGK2 SIGMAR1 SIN3A SIRPA SIRT1 SIRT2 SLC1A1 SLC23A2 SLC25A24 SLC4A11 SLC7A11 SLC8A1 SMPD3 SNCA SOD1 SOD3 SP1 SPHK1 SRC SRXN1 STAT1 STAT6 STAU1 STAU2 STC2 STK24 STK25 STK26 STOX1 STX2 STX4 SUMO4 TACR1 TAT TBC1D24 THG1L TLDC2 TLR4 TLR6 TMEM161A TNF TNFAIP3 TOR1A TP53 TP53INP1 TPM1 TPO TRAP1 TREM2 TREX1 TRPA1 TRPM2 TSC1 TXN TXN2 TXNIP TXNRD2 UBE3A UBQLN1 UCN UCP1 UCP2 UCP3 VKORC1L1 VNN1 VRK2 WNT1 WNT16 WRN XRCC1 ZC3H12A ZFAND1 ZNF277 ZNF580 ZNF622

Column: 10565_2025_10019_MOESM12_ESM.xlsx-01_DEG_sig-Unnamed_0
Genes (245): ABCA10 ACTR3 ADAMDEC1 ADI1 ADORA3 AMY2B ANKRD44 ANP32A ANXA4 APOBEC3A ARHGAP18 ARHGAP42 ASPH ATF1 ATP11B ATP13A4 ATP2B1 B3GNT5 BAG2 BCHE BHLHE22 BLK BLVRB BMP8B BZW1 C18orf32 C1D CA3 CALHM6 CAPZA1 CAST CBLN4 CCAR1 CCDC102B CCDC82 CCL19 CCNH CD164 CD19 CD79A CEP126 CEP57 CHIT1 CILP CLTC COL10A1 COMP COPS2 CORIN CWC22 CXCL13 CXCR5 CYP51A1 DAPL1 DDHD1 DMXL1 DNAJB4 DNAJC2 DNTTIP2 DPP4 DPYS DYNC1LI1 DYRK3 ECHDC1 ECT2 EDEM3 EIF1AD EIF1AX EIF4E ELOVL7 EPS8 ERGIC2 ETAA1 EXOC8 F11R F3 FAHD2A FAM162A FAM76A FCGR3A FCRLA FGG FNDC1 FRY FZD6 G3BP1 GBP3 GIMAP1 GIMAP2 GKAP1 GRAMD1C GREM1 GTF2H2 HACD4 HDAC4 HECA HIF1A HMCN1 HOMER1 HPGDS HS3ST2 HSPA13 HSPA1A HTR2B ID4 IGF1 IL1RAP ITGA6 KLF5 LARP4 LCOR LEP LEPR LGALS3 LIN7C LSM6 LY75 LYSMD3 MAP9 MAPT MCTS1 MED21 MEOX2 MIGA1 MINDY2 MLF1 MMP11 MMP9 MSH2 MSL2 MYBL1 NDUFA5 NEDD9 NFATC1 NID2 NLK NLRP8 NRCAM NUDT12 NXT2 PABPC3 PCDHB9 PDE4DIP PDE8A PEG10 PERP PEX3 PIK3AP1 PLA2G2D PLA2G4A PLA2G7 PLEKHA5 PMAIP1 PMS1 POLR2K POSTN POTEE POU2AF1 PPIB PPP1R15B PSG3 PSG9 PTGES3 PTGR2 PTMA RAB33B RAD21 RANBP2 RANBP9 RANGRF RAX2 REL RHBDL2 RNASEH2B RNF213 ROBO1 RUMY4 SACS SBDS SCRG1 SEC24A SELL SEMA3C SH3PXD2B SLBP SLC1A3 SLC25A32 SLC2A14 SLITRK6 SMN1 SNX24 SORD SPAG1 SPP1 SPTLC1 SRPX2 SUMO1 TAF1D TAF4B TAF9 TFPI2 TIMP4 TLR1 TLR10 TM4SF19 TMEM128 TMEM65 TMT1A TNFRSF13B TNFRSF17 TOGARAM1 TRAF3IP3 TRIM36 TRMT6 TSN TSPAN10 TSPAN2 TUBA3D TXNL1 TYRP1 UAP1 UBASH3B USP25 USP49 USP6 UTP3 VPREB3 WASHC4 WSB2 XAGE1A YIPF5 ZBTB11 ZBTB2 ZFP36L1 ZNF140 ZNF181 ZNF420 ZNF43 ZNF521 ZNF658 ZNF679 ZNF681 ZNF728 ZNF85 ZNG1A

Column: 10565_2025_10019_MOESM15_ESM.xlsx-Supplementary_table_4_intersect-Supplementary_table_4_intersectGenes; 10565_2025_10019_MOESM16_ESM.xlsx-Supplementary_table_5_lasso_gen-Supplementary_table_5_lasso_gene
Genes (8): CA3 ECT2 HIF1A HSPA1A MAPT MMP9 PDE8A PPP1R15B

Column: 10565_2025_10019_MOESM18_ESM.xlsx-Supplementary_table_7_boruta_ge-Supplementary_table_7_boruta_gene
Genes (7): CA3 ECT2 HIF1A HSPA1A MAPT MMP9 PPP1R15B
